Paper: PMC7285886
Gene lists read by software from the paper's tables and supplementary files (Rummagene). Names were converted to human gene symbols, whatever the organism studied; row order is not kept.

Column: MSB-16-e8982-s003.xlsx-Table_EV2-Table_EV2_Human_protein_map_data_http_www_humanproteomemap_org
Caption: Table EV2  Click here for additional data file
Genes (1743): A4GALT A4GNT AACS AADAC AADAT AANAT AASDHPPT AASS ABAT ABCA1 ABCA3 ABCA4 ABCA8 ABCB1 ABCB11 ABCB4 ABCB6 ABCC1 ABCC11 ABCC2 ABCC3 ABCC4 ABCC5 ABCC8 ABCC9 ABCD1 ABCD2 ABCD3 ABCG2 ABCG5 ABCG8 ABO ACAA1 ACAA2 ACACA ACACB ACAD10 ACAD11 ACAD8 ACAD9 ACADL ACADM ACADS ACADSB ACADVL ACAT1 ACAT2 ACE ACE2 ACER1 ACER2 ACER3 ACHE ACLY ACMSD ACO1 ACO2 ACOT1 ACOT11 ACOT12 ACOT13 ACOT2 ACOT4 ACOT6 ACOT7 ACOT8 ACOX1 ACOX2 ACOX3 ACP1 ACP2 ACP3 ACP5 ACP6 ACSBG1 ACSBG2 ACSL1 ACSL3 ACSL4 ACSL5 ACSL6 ACSM1 ACSS1 ACSS2 ACSS3 ACY1 ACY3 ACYP1 ACYP2 ADA ADCY1 ADCY10 ADCY2 ADCY3 ADCY4 ADCY5 ADCY6 ADCY7 ADCY8 ADCY9 ADH1A ADH1B ADH1C ADH4 ADH5 ADH6 ADH7 ADHFE1 ADK ADO ADSL ADSS1 ADSS2 AFMID AGA AGL AGMAT AGPAT1 AGPAT2 AGPAT3 AGPAT4 AGPAT5 AGPS AGXT AGXT2 AHCY AHCYL1 AHCYL2 AICDA AK1 AK2 AK3 AK4 AK5 AK7 AKR1A1 AKR1B1 AKR1C1 AKR1C4 AKR1D1 AKR7A2 ALAD ALAS1 ALAS2 ALB ALDH18A1 ALDH1A1 ALDH1A2 ALDH1A3 ALDH1B1 ALDH1L1 ALDH1L2 ALDH2 ALDH3A1 ALDH3A2 ALDH3B1 ALDH3B2 ALDH4A1 ALDH5A1 ALDH6A1 ALDH7A1 ALDH9A1 ALDOA ALDOB ALDOC ALG1 ALG10 ALG12 ALG2 ALG3 ALG5 ALG6 ALG8 ALOX12 ALOX12B ALOX15 ALOX15B ALOX5 ALPG ALPI ALPL ALPP AMACR AMD1 AMDHD1 AMDHD2 AMN AMPD1 AMPD2 AMPD3 AMT AMY1A AMY1B AMY1C AMY2A AMY2B ANAPC11 ANPEP AOC1 AOC2 AOC3 AOX1 APOA1 APOB APOC1 APOC2 APOC3 APOE APRT AQP1 AQP10 AQP2 AQP3 AQP4 AQP5 AQP7 AQP8 AQP9 ARG1 ARG2 ARSA ARSB ASAH1 ASL ASMT ASNS ASPA ASPG ASRGL1 ASS1 ATIC ATP10A ATP11A ATP11C ATP1A1 ATP1A2 ATP1A3 ATP1A4 ATP1B1 ATP1B2 ATP1B3 ATP1B4 ATP2B1 ATP2B2 ATP2B3 ATP2B4 ATP4A ATP4B ATP5F1A ATP5F1B ATP5F1C ATP5F1D ATP5F1E ATP5MC1 ATP5MC2 ATP5MC3 ATP5ME ATP5MF ATP5MG ATP5MGL ATP5PB ATP5PD ATP5PF ATP5PO ATP6V0A1 ATP6V0A2 ATP6V0A4 ATP6V0B ATP6V0C ATP6V0D1 ATP6V0D2 ATP6V0E1 ATP6V1A ATP6V1B1 ATP6V1B2 ATP6V1C1 ATP6V1C2 ATP6V1D ATP6V1E1 ATP6V1E2 ATP6V1F ATP6V1G1 ATP6V1G2 ATP6V1G3 ATP6V1H ATP8A1 ATP8B1 ATP8B2 AUH AZIN2 B3GALNT1 B3GALT4 B3GALT5 B3GALT6 B3GAT1 B3GAT2 B3GAT3 B3GNT2 B3GNT3 B3GNT4 B3GNT5 B3GNT6 B3GNT7 B3GNT8 B4GALNT1 B4GALT1 B4GALT2 B4GALT3 B4GALT5 B4GALT6 B4GALT7 BAAT BBOX1 BCAT1 BCAT2 BCKDHA BCKDHB BCO1 BDH1 BHMT BHMT2 BLVRA BLVRB BPGM BPNT1 BSG BTD C1GALT1 CA1 CA12 CA13 CA14 CA2 CA3 CA4 CA5A CA5B CA6 CA7 CA8 CA9 CAD CANT1 CARNS1 CAT CBR1 CBR3 CBS CD36 CD38 CDA CDIPT CDO1 CDS1 CDS2 CEL CEPT1 CERK CERT1 CES2 CFTR CH25H CHAT CHDH CHIA CHIT1 CHKA CHKB CHPF CHPF2 CHPT1 CHST1 CHST11 CHST12 CHST13 CHST14 CHST2 CHST3 CHST4 CHST5 CHST6 CHST7 CHSY1 CHSY3 CINP CKB CKM CKMT1A CKMT1B CKMT2 CLC CLTRN CLYBL CMA1 CMAS CMPK1 CMPK2 CNDP1 CNDP2 CNP COASY COMT COMTD1 COQ2 COQ3 COQ6 COQ7 COX4I1 COX4I2 COX5A COX5B COX6A1 COX6A2 COX6B1 COX6B2 COX6C COX7A1 COX7A2 COX7A2L COX7B COX7B2 COX7C COX8A COX8C COXFA4 CP CPA1 CPA2 CPA5 CPA6 CPOX CPS1 CPT1A CPT1B CPT1C CPT2 CRAT CRLS1 CROT CS CSAD CSGALNACT1 CSGALNACT2 CTH CTPS1 CTPS2 CTSA CUBN CYB5D1 CYB5R1 CYB5R2 CYB5R3 CYBRD1 CYC1 CYP11A1 CYP11B1 CYP11B2 CYP17A1 CYP19A1 CYP1A1 CYP1A2 CYP1B1 CYP21A2 CYP24A1 CYP26A1 CYP26B1 CYP27A1 CYP27B1 CYP2A13 CYP2A6 CYP2A7 CYP2B6 CYP2C18 CYP2C19 CYP2C8 CYP2C9 CYP2D6 CYP2E1 CYP2F1 CYP2J2 CYP2S1 CYP39A1 CYP3A4 CYP3A43 CYP3A5 CYP3A7 CYP46A1 CYP4A11 CYP4B1 CYP4F11 CYP4F12 CYP4F2 CYP4F22 CYP4F3 CYP4F8 CYP4X1 CYP4Z1 CYP51A1 CYP7A1 CYP7B1 CYP8B1 DAD1 DAO DBH DBI DBT DCK DCT DCTD DCTPP1 DCXR DDC DDO DDOST DECR1 DECR2 DEGS1 DEGS2 DERA DGAT1 DGAT2 DGKA DGKB DGKD DGKE DGKG DGKH DGKI DGKQ DGKZ DGUOK DHCR24 DHCR7 DHFR DHODH DHRS4 DLAT DLD DLST DMAC2L DMGDH DNMT1 DNMT3A DNMT3B DOLPP1 DOT1L DPAGT1 DPEP1 DPM1 DPM2 DPM3 DPYD DPYS DPYSL2 DPYSL3 DTYMK DUOX1 DUOX2 DUT EBP ECH1 ECHDC2 ECHS1 ECI1 ECI2 EHHADH EHMT1 EHMT2 ELOVL1 ELOVL2 ELOVL4 ELOVL5 ELOVL6 ENGASE ENO1 ENO2 ENO3 ENPP1 ENPP2 ENPP3 ENPP7 ENTPD1 ENTPD2 ENTPD3 ENTPD4 ENTPD5 ENTPD6 ENTPD8 EPHX1 EPHX2 EPX ESD ETFA ETFB ETFDH ETNK1 ETNK2 ETNPPL EXT1 EXT2 EXTL1 EXTL2 EXTL3 F2 FABP1 FADS1 FADS2 FAH FASN FBP1 FBP2 FCSK FDFT1 FDPS FECH FGA FH FLAD1 FLVCR1 FMO1 FMO2 FMO3 FMO4 FMO5 FOLR1 FOLR2 FOLR3 FPGS FPGT FTCD FTH1 FTL FTMT FUCA1 FUCA2 FUT1 FUT3 FUT8 FUT9 G6PC1 G6PC2 G6PC3 G6PD GAA GAD1 GAD2 GAL3ST1 GALC GALE GALK1 GALK2 GALNS GALNT1 GALNT10 GALNT11 GALNT12 GALNT13 GALNT14 GALNT15 GALNT2 GALNT3 GALNT4 GALNT5 GALNT6 GALNT7 GALNT8 GALNT9 GALT GAMT GANC GAPDH GAPDHS GART GATM GBA1 GBA2 GBA3 GBE1 GBGT1 GC GCAT GCDH GCH1 GCK GCLC GCLM GCNT1 GCNT2 GCNT3 GCNT4 GCSH GDA GFPT1 GFPT2 GFUS GGCT GGH GGPS1 GGT1 GGT5 GGT6 GGT7 GGTLC1 GGTLC2 GK GK2 GK3 GLA GLB1 GLCE GLDC GLO1 GLRX GLRX2 GLS GLS2 GLUD1 GLUD2 GLUL GLYAT GLYCTK GM2A GMDS GMPPA GMPPB GMPR GMPR2 GMPS GNE GNMT GNPAT GNPDA1 GNPDA2 GNPNAT1 GNS GOT1 GOT2 GPAA1 GPAM GPAT2 GPAT4 GPCPD1 GPD1 GPD2 GPI GPT GPT2 GPX1 GPX2 GPX3 GPX4 GPX5 GPX6 GPX7 GRHPR GSR GSS GSTK1 GSTM1 GSTM2 GSTZ1 GUCA1A GUCY1A1 GUCY1A2 GUCY1B1 GUCY2C GUCY2D GUCY2F GUK1 GUSB GYG1 GYG2 GYS1 GYS2 H6PD HAAO HACL1 HADH HADHA HADHB HAGH HAGHL HAL HAO1 HAO2 HAS1 HAS2 HAS3 HCST HDC HEPH HEXA HEXB HGD HIBADH HIBCH HIRIP3 HK1 HK2 HK3 HKDC1 HLCS HMBS HMGCL HMGCLL1 HMGCR HMGCS1 HMGCS2 HMOX1 HMOX2 HNMT HPD HPGD HPGDS HPRT1 HS2ST1 HS3ST1 HS3ST2 HS3ST3A1 HS3ST3B1 HS3ST4 HS3ST5 HS3ST6 HS6ST1 HS6ST2 HS6ST3 HSD11B1 HSD11B2 HSD17B1 HSD17B10 HSD17B2 HSD17B3 HSD17B4 HSD17B7 HSD17B8 HSD3B1 HSD3B2 HSD3B7 HYAL3 IDH1 IDH2 IDH3A IDH3B IDH3G IDI1 IDI2 IDO1 IDO2 IDS IDUA IMPA1 IMPA2 IMPDH1 IMPDH2 INMT INPP1 INPP4A INPP4B INPP5A INPP5B INPP5D INPP5E INPP5J INPPL1 IP6K1 IP6K2 IP6K3 IPMK IREB2 ISYNA1 ITPA ITPKA ITPKB ITPKC IVD KCNJ11 KCNJ8 KDSR KHK KL KMO KMT2C KMT5A KYAT1 KYAT3 KYNU LALBA LAP3 LCAT LCT LDHA LDHAL6A LDHAL6B LDHB LDHC LDHD LGALS13 LGSN LHPP LIPA LIPC LIPF LIPG LOC102724197 LOXL2 LPL LPO LRAT LRP1 LRP2 LSS LTA4H LTC4S LYZL1 MAN1A1 MAN1A2 MAN1B1 MAN1C1 MAN2A1 MAN2A2 MAN2B1 MAN2C1 MANBA MANSC1 MAOA MAOB MAT1A MAT2A MAT2B MBOAT2 MCAT MCCC1 MCCC2 MCEE MDH1 MDH1B MDH2 ME1 ME2 ME3 MECR MGAM MGAT1 MGAT2 MGAT3 MGAT4A MGAT4B MGAT5 MGLL MGST1 MGST2 MGST3 MIA3 MIOX MIP MLYCD MMAA MMUT MOGAT1 MOGAT2 MOGS MOXD1 MPC1 MPC2 MPI MPO MPST MSMO1 MTAP MTHFD1 MTHFD1L MTHFD2 MTHFD2L MTHFR MTHFS MTMR1 MTMR2 MTMR3 MTR MVD MVK NAA10 NADK NADSYN1 NAGA NAGK NAGLU NAGS NAMPT NANP NANS NAPRT NDST1 NDST2 NDST3 NDST4 NDUFA1 NDUFA10 NDUFA11 NDUFA12 NDUFA13 NDUFA2 NDUFA3 NDUFA5 NDUFA6 NDUFA7 NDUFA8 NDUFA9 NDUFAB1 NDUFB1 NDUFB10 NDUFB11 NDUFB2 NDUFB3 NDUFB4 NDUFB5 NDUFB6 NDUFB7 NDUFB8 NDUFB9 NDUFC1 NDUFC2 NDUFS1 NDUFS2 NDUFS3 NDUFS4 NDUFS5 NDUFS6 NDUFS7 NDUFS8 NDUFV1 NDUFV2 NDUFV3 NEU1 NEU2 NEU3 NEU4 NIT2 NLN NME1 NME2 NME3 NME4 NME6 NME7 NMNAT1 NMNAT2 NMNAT3 NMRK1 NNMT NNT NOS1 NOS2 NOS3 NPC1L1 NPR1 NPR2 NQO1 NSDHL NSF NT5C NT5C1A NT5C1B NT5C1B-RDH14 NT5C2 NT5C3A NT5E NT5M NUDT12 NUDT2 NUDT5 NUDT9 OAT OCRL ODC1 OGA OGDH OLAH OPLAH OTC OXCT1 OXCT2 OXSM P4HA1 P4HA2 P4HB PAFAH1B1 PAFAH1B2 PAFAH1B3 PAFAH2 PAH PAICS PANK1 PANK2 PANK3 PANK4 PAOX PAPSS1 PAPSS2 PC PCBD1 PCBD2 PCCA PCCB PCK1 PCK2 PCYT1A PCYT1B PCYT2 PDE10A PDE11A PDE1A PDE1B PDE1C PDE2A PDE3A PDE3B PDE4A PDE4B PDE4C PDE4D PDE5A PDE6A PDE6B PDE6C PDE6D PDE6G PDE6H PDE7A PDE7B PDE8A PDE8B PDE9A PDHA1 PDHA2 PDHB PDHX PDXK PDXP PECR PEMT PEPD PFAS PFKFB1 PFKFB2 PFKFB3 PFKFB4 PFKL PFKM PFKP PGAM1 PGAM2 PGAP1 PGD PGGHG PGK1 PGK2 PGLS PGM1 PGM2 PGM3 PGP PGS1 PHEX PHGDH PHOSPHO1 PHYH PI4K2A PI4KA PI4KB PIGA PIGB PIGC PIGF PIGG PIGH PIGK PIGL PIGM PIGN PIGO PIGP PIGQ PIGS PIGT PIGU PIGV PIGW PIGX PIGZ PIK3C2A PIK3C2B PIK3C2G PIK3C3 PIK3CA PIK3CB PIK3CD PIK3CG PIK3R1 PIK3R2 PIK3R3 PIK3R5 PIKFYVE PIP4K2A PIP4K2B PIP4K2C PIP5K1A PIP5K1B PIP5K1C PIPOX PISD PKLR PKM PLA2G10 PLA2G12A PLA2G1B PLA2G2A PLA2G2D PLA2G2E PLA2G2F PLA2G3 PLA2G4A PLA2G4B PLA2G4E PLA2G5 PLA2G6 PLA2G7 PLCB1 PLCB2 PLCB3 PLCB4 PLCD1 PLCD3 PLCD4 PLCE1 PLCG1 PLCG2 PLCH1 PLCH2 PLCL1 PLCXD2 PLCZ1 PLD1 PLD2 PLG PLOD1 PLOD2 PLOD3 PLPBP PLPP1 PLPP2 PLPP3 PMM1 PMM2 PMVK PNLIP PNLIPRP1 PNLIPRP2 PNMT PNP PNPLA3 PNPLA4 PNPO PPA1 PPA2 PPAT PPCDC PPCS PPOX PPT1 PPT2 PRDX1 PRDX2 PRDX3 PRDX6 PRODH PRODH2 PRPS1 PRPS1L1 PRPS2 PSAP PSAT1 PSPH PTDSS1 PTDSS2 PTEN PTGDS PTGES PTGES2 PTGES3 PTGIS PTGR3 PTGS1 PTGS2 PTPMT1 PTS PYCR1 PYCR2 PYCR3 PYGB PYGL PYGM QDPR QPRT QTGAL RALBP1 RBKS RBP1 RBP2 RBP4 RDH10 RDH11 RDH12 RDH13 RDH14 RDH16 RDH5 RDH8 RENBP RFK RHAG RHBG RHCG RPE RPIA RPL14 RPN1 RPN2 RRM1 RRM2 RRM2B RWDD2A SARDH SAT1 SAT2 SC5D SCARB1 SCD SCD5 SCLY SCP2 SDHA SDHB SDHC SDHD SDR16C5 SDS SDSL SEC11A SEC11C SELENOI SEPHS1 SEPHS2 SERPINA1 SERPINA3 SETD7 SETDB1 SETDB2 SGMS1 SGMS2 SGPL1 SGPP1 SGPP2 SGSH SHMT1 SHMT2 SI SLC10A1 SLC10A2 SLC11A1 SLC11A2 SLC12A1 SLC12A2 SLC12A3 SLC12A4 SLC12A5 SLC12A6 SLC12A7 SLC13A1 SLC13A2 SLC13A3 SLC13A4 SLC13A5 SLC14A1 SLC14A2 SLC15A1 SLC15A2 SLC15A3 SLC15A4 SLC16A1 SLC16A10 SLC16A2 SLC16A3 SLC16A7 SLC16A8 SLC17A1 SLC17A2 SLC17A3 SLC17A4 SLC17A5 SLC17A6 SLC17A7 SLC17A8 SLC18A1 SLC18A2 SLC18A3 SLC19A1 SLC19A2 SLC19A3 SLC1A1 SLC1A2 SLC1A3 SLC1A4 SLC1A5 SLC1A6 SLC1A7 SLC20A1 SLC20A2 SLC22A1 SLC22A10 SLC22A11 SLC22A13 SLC22A16 SLC22A2 SLC22A3 SLC22A4 SLC22A5 SLC22A6 SLC22A7 SLC22A8 SLC23A1 SLC23A2 SLC24A1 SLC24A2 SLC24A3 SLC24A4 SLC25A1 SLC25A10 SLC25A11 SLC25A12 SLC25A13 SLC25A14 SLC25A15 SLC25A16 SLC25A17 SLC25A18 SLC25A19 SLC25A2 SLC25A20 SLC25A21 SLC25A22 SLC25A26 SLC25A27 SLC25A3 SLC25A4 SLC25A5 SLC25A6 SLC26A1 SLC26A11 SLC26A2 SLC26A3 SLC26A4 SLC26A6 SLC26A7 SLC26A8 SLC26A9 SLC27A1 SLC27A2 SLC27A3 SLC27A4 SLC27A5 SLC27A6 SLC28A1 SLC28A2 SLC28A3 SLC29A1 SLC29A2 SLC29A3 SLC29A4 SLC2A1 SLC2A10 SLC2A11 SLC2A12 SLC2A13 SLC2A14 SLC2A2 SLC2A3 SLC2A4 SLC2A5 SLC2A6 SLC2A7 SLC2A8 SLC2A9 SLC30A1 SLC32A1 SLC33A1 SLC34A1 SLC34A2 SLC34A3 SLC35A1 SLC35A2 SLC35A3 SLC35B2 SLC35B4 SLC35C1 SLC35D1 SLC35D2 SLC36A1 SLC36A2 SLC36A4 SLC37A1 SLC37A4 SLC38A1 SLC38A2 SLC38A3 SLC38A4 SLC38A5 SLC3A1 SLC3A2 SLC40A1 SLC43A1 SLC43A2 SLC46A1 SLC4A1 SLC4A10 SLC4A2 SLC4A3 SLC4A4 SLC4A5 SLC4A7 SLC4A8 SLC4A9 SLC52A1 SLC52A2 SLC52A3 SLC5A1 SLC5A10 SLC5A11 SLC5A12 SLC5A2 SLC5A3 SLC5A5 SLC5A6 SLC5A7 SLC5A8 SLC5A9 SLC6A1 SLC6A11 SLC6A12 SLC6A13 SLC6A14 SLC6A18 SLC6A19 SLC6A2 SLC6A20 SLC6A3 SLC6A4 SLC6A5 SLC6A6 SLC6A7 SLC6A8 SLC6A9 SLC7A1 SLC7A10 SLC7A11 SLC7A2 SLC7A3 SLC7A5 SLC7A6 SLC7A7 SLC7A8 SLC7A9 SLC8A1 SLC8A2 SLC8A3 SLC9A1 SLC9A2 SLC9A3 SLC9A4 SLC9A5 SLC9A7 SLC9A8 SLCO1A2 SLCO1B1 SLCO1B3 SLCO1C1 SLCO2A1 SLCO2B1 SLCO3A1 SLCO4A1 SMPD1 SMPD2 SMPD3 SMPD4 SMS SOAT1 SOAT2 SOD1 SOD2 SOD3 SORD SPCS1 SPCS2 SPCS3 SPHK1 SPHK2 SPR SPTLC1 SPTLC2 SPTLC3 SQLE SRD5A1 SRD5A2 SRM ST3GAL1 ST3GAL2 ST3GAL3 ST3GAL4 ST3GAL5 ST3GAL6 ST6GAL1 ST6GALNAC1 ST6GALNAC2 ST6GALNAC3 ST6GALNAC5 ST6GALNAC6 ST8SIA1 ST8SIA4 ST8SIA5 STARD3 STRA6 STS SUCLA2 SUCLG1 SUCLG2 SULT1A1 SULT1A2 SULT1A3 SULT1E1 SULT2A1 SULT2B1 SULT4A1 SUOX SUV39H1 SUV39H2 SYNJ1 SYNJ2 TALDO1 TAT TBXAS1 TCIRG1 TDO2 TFRC TGDS TH THNSL1 THTPA TK1 TK2 TKT TKTL1 TKTL2 TM7SF2 TMEM54 TMEM91 TMLHE TNNI3K TPH1 TPH2 TPI1 TPK1 TPO TPP1 TPSAB1 TPSB2 TPSD1 TPTE2 TRDMT1 TREH TRHDE TST TUSC3 TXN TXN2 TXNRD1 TXNRD2 TXNRD3 TYMP TYMS TYR TYRP1 UAP1 UAP1L1 UCK1 UCK2 UCKL1 UCP1 UCP2 UCP3 UEVLD UGCG UGDH UGP2 UGT1A1 UGT1A10 UGT1A3 UGT1A4 UGT1A5 UGT1A6 UGT1A7 UGT1A8 UGT1A9 UGT2B10 UGT2B11 UGT2B15 UGT2B17 UGT2B28 UGT2B4 UGT2B7 UGT8 UMPS UPB1 UPP1 UPP2 UQCR10 UQCR11 UQCRB UQCRC1 UQCRC2 UQCRFS1 UQCRH UQCRQ UROC1 UROD UROS UST UXS1 VNN1 VNN2 XDH XYLB XYLT1 XYLT2
